Paper: PMC5830977 (part 1 of 2)
Gene lists read by software from the paper's tables and supplementary files (Rummagene). Names were converted to human gene symbols, whatever the organism studied; row order is not kept.

Column: mmc2.xls-GFP-NEG_only_annotated-Ensembl_Gene_ID
Caption: -negative cells, most of them having higher expression levels in GFP-negative samples (Figure S1G; **Table S1**)  Table S1. Differentially Expressed Transcripts and Mapping Statistics from RNA-Seq and Small RNA-Seq Analyses, Related to Experimental Procedures
Genes (1549): AARD, ABCC6, ABHD15, ABTB2, ACACB, ACAN, ACAT2, ACBD7, ACKR3, ACOT11, ACOT7, ACOXL, ACP6, ACSF2, ACSL1, ACSS2, ACSS3, ACTA2, ADAM9, ADAMTS12, ADAMTS14, ADAMTS15, ADAMTS16, ADAMTS3, ADAMTS9, ADAMTSL1, ADAMTSL3, ADAMTSL4, ADCY2, ADD3, ADGB, ADGRE5, ADGRG6, ADGRV1, ADISSP, ADM, ADORA1, ADSS2, AEBP1, AFAP1L1, AGBL2, AGPAT3, AGR3, AGT, AGTR1, AGTRAP, AHNAK, AHR, AJUBA, AK4, AK7, AKAP14, AKNA, AKR1C1, AKR1C2, ALCAM, ALDH5A1, ALOX5, ALPK3, ALS2CL, AMBP, AMIGO2, AMPD3, ANG, ANGPT2, ANKFN1, ANKRD1, ANKRD29, ANKRD33B, ANKRD45, ANKRD65, ANO1, ANO4, ANTXR1, ANTXR2, ANXA1, ANXA11, ANXA3, ANXA4, ANXA6, AP1G2, AP1M2, APCDD1, APELA, APLNR, APOA1, APOL2, APPL2, AQP10, AQP4, AR, ARAP2, ARHGAP10, ARHGAP18, ARHGAP22, ARHGAP24, ARHGAP29, ARHGAP6, ARHGAP8, ARHGEF1, ARHGEF10, ARHGEF15, ARHGEF16, ARHGEF28, ARHGEF5, ARMC2, ARMC3, ARSJ, ARSL, ART5, ARX, ASCL1, ASPM, ATG16L2, ATL1, ATP10B, ATP10D, ATP2B1, ATP2C2, ATP6V0D2, ATP6V1G2, ATXN1, ATXN7, AURKB, AXL, B2M, B3GALT5, B3GAT2, B3GLCT, B3GNT5, B3GNT9, B4GALNT3, B4GALT1, BACE2, BAIAP2L1, BAIAP3, BASP1, BBS5, BCAM, BCL11B, BCL2L12, BCO2, BEST4, BEX1, BEX2, BHLHE40, BICC1, BIRC3, BIRC5, BMP3, BMPR1B, BNC1, BNC2, BOC, BOP1, BRINP2, BST2, BTN2A2, BTN3A2, BTN3A3, BUB1B, C10orf105, C12orf57, C12orf75, C1QL1, C1QL2, C1QTNF4, C1orf115, C1orf216, C22orf15, C2CD2, C2orf15, C3orf52, C5, C6orf118, C6orf132, C6orf141, C7orf57, C8orf34, C8orf48, CACNG6, CADPS2, CALCRL, CALY, CAMKV, CAPG, CAPN6, CAPS2, CAPSL, CARD11, CARMIL1, CASP10, CASP7, CAST, CATIP, CAVIN1, CAVIN3, CCDC102A, CCDC141, CCDC146, CCDC170, CCDC187, CCDC30, CCDC40, CCDC57, CCDC60, CCDC74B, CCDC8, CCDC80, CCDC81, CCKBR, CCN1, CCN2, CCNA2, CCNB1, CCNB2, CCND1, CD109, CD164, CD2, CD300A, CD302, CD36, CD58, CD74, CD9, CD99, CDC20, CDC42BPG, CDC42EP1, CDCA2, CDCA7L, CDH1, CDH18, CDH20, CDH3, CDH6, CDH7, CDHR1, CDHR3, CDK1, CDK18, CDK6, CDKN2B, CDKN2D, CDON, CDR2L, CDS1, CEBPD, CELSR1, CEND1, CENPF, CEP126, CEP55, CETN2, CFAP100, CFAP107, CFAP126, CFAP144, CFAP157, CFAP210, CFAP221, CFAP251, CFAP276, CFAP299, CFAP418, CFAP43, CFAP44, CFAP45, CFAP46, CFAP47, CFAP52, CFAP54, CFAP57, CFAP61, CFAP65, CFAP69, CFAP70, CFAP73, CFAP74, CFAP77, CFAP90, CFAP91, CFAP92, CFAP96, CFC1, CGN, CGNL1, CHAT, CHDH, CHGA, CHGB, CHRDL1, CHST2, CHST3, CHST9, CIMAP1B, CIMAP3, CIMIP2B, CIMIP5, CIP2A, CITED2, CKAP2L, CLDN1, CLDN10, CLDN18, CLDN23, CLDN3, CLDN4, CLDN6, CLDN7, CLIC5, CLIC6, CLMN, CLTB, CLXN, CMBL, CMTM4, CMTM7, CMTM8, CNMD, CNTN3, CNTN5, CNTNAP3, CNTNAP3B, CNTRL, COBL, COBLL1, COL11A1, COL12A1, COL18A1, COL1A1, COL1A2, COL27A1, COL28A1, COL2A1, COL4A1, COL4A5, COL4A6, COL5A1, COL6A2, CORIN, CORO1A, COXFA4L2, CPB1, CPLX1, CPLX2, CPM, CPQ, CPVL, CRB2, CREB3L2, CRISPLD1, CRISPLD2, CROCC2, CRYBA1, CRYBG3, CRYM, CSF1, CSF3R, CSPP1, CTBS, CTNNA2, CTSH, CX3CL1, CXCL12, CXCL16, CYB5R2, CYBRD1, CYP26B1, CYP39A1, CYS1, DAAM2, DAB2, DACT2, DAW1, DCBLD1, DCDC1, DCDC2, DDR1, DDX60, DDX60L, DEF6, DENND2C, DEPDC1, DEPP1, DEPTOR, DEUP1, DGKB, DGKK, DHCR7, DIO1, DIPK2A, DLC1, DLEC1, DLGAP5, DLL3, DMD, DMKN, DMRT3, DMRTA1, DNAAF1, DNAAF11, DNAAF3, DNAAF4, DNAH1, DNAH11, DNAH12, DNAH5, DNAH6, DNAH7, DNAH9, DNAI1, DNAI2, DNAI3, DNAI4, DNAI7, DNAJB13, DNAJC3, DNALI1, DNASE2, DOCK1, DOCK8, DOCK9, DPEP1, DPP10, DPP6, DPY19L1, DPYSL4, DRC1, DRC11, DRC3, DRC7, DSC2, DSC3, DSG2, DSP, DTD1, DTX3L, DYNC1I1, DYNC2H1, DYNC2I1, DYNLRB2, DYNLT5, E2F7, E2F8, EBP, ECE1, ECEL1, ECHDC2, EDEM1, EDN1, EDNRB, EFCAB10, EFCAB12, EFCAB14, EFCAB6, EFCC1, EFEMP1, EFEMP2, EFHB, EFHC1, EFHC2, EFNA1, EFNA3, EFNA4, EFNB3, EFR3B, ELAPOR1, ELAVL2, ELAVL4, ELF1, ELF3, ELF4, ELL2, ELOVL7, EMP1, ENKUR, ENO3, ENO4, ENOSF1, ENOX2, ENPP2, ENTREP2, EPAS1, EPB41L2, EPCAM, EPCIP, EPDR1, EPHA1, EPHA3, EPHA4, EPHB4, EPS8L1, EPS8L2, EPSTI1, ERAP1, ERBB2, ERBB3, ERICH3, ERLIN1, ERMP1, ESRP1, ESRP2, ESYT3, ETV1, EVA1B, EVA1C, EVC, EVI5L, EXPH5, EZR, F11R, F2RL1, F3, F5, FABP3, FAM110C, FAM111A, FAM111B, FAM149A, FAM153A, FAM171B, FAM174B, FAM227A, FAM47E, FAM81B, FAM89B, FANK1, FAS, FAT3, FAT4, FAXDC2, FBLL1, FBLN5, FBN1, FBN2, FBXL7, FER1L6, FERD3L, FERMT1, FES, FGF10, FGFR2, FGFRL1, FHAD1, FHIP1A, FKBP10, FLNA, FLNB, FLRT3, FLVCR2, FMO4, FN1, FNDC3B, FOSB, FOSL2, FOXA1, FOXA2, FOXJ1, FOXM1, FOXO1, FOXP2, FOXP4, FRAS1, FREM2, FRK, FRMD3, FRRS1, FSTL1, FSTL5, FURIN, FYCO1, FZD10, FZD2, FZD4, FZD5, FZD6, FZD8, GAB2, GABRE, GABRQ, GADD45B, GADL1, GALM, GALNS, GALNT12, GALNT3, GALR1, GAP43, GAS7, GASK1B, GATA4, GATA6, GCHFR, GCNT1, GCNT3, GCNT4, GDAP1L1, GDE1, GDF15, GDPD2, GFRA1, GINS4, GIPR, GJA1, GJD2, GLB1L2, GLI3, GLUD2, GNG12, GNG3, GNG5, GOLGA8A, GOLGA8N, GPC3, GPC4, GPC6, GPM6A, GPR160, GPR162, GPR37, GPR37L1, GPR39, GPRC5C, GPRIN1, GPX8, GRAMD1C, GRAMD2B, GRHL2, GRID2, GRIN3B, GRM8, GSDMD, GSN, GSTO1, GTF3A, GULP1, H3C8, H6PD, HACD4, HAPLN3, HECW2, HELB, HEPH, HERC5, HERC6, HES1, HES4, HK2, HLA-E, HMX2, HNF1B, HNF4A, HNF4G, HNMT, HOOK1, HPN, HPSE2, HPX, HRK, HS3ST5, HSDL2, HSPA5, HSPB1, HSPB8, HSPG2, HTR3A, HYDIN, ICAM1, ID2, ID3, ID4, IDI1, IFFO2, IFI16, IFI6, IFIT1, IFITM2, IFITM3, IFNLR1, IFT122, IFT57, IFT70A, IFT70B, IGF2, IGFBP2, IGFBP3, IGFBP5, IGFBP6, IKBKB, IKZF2, IL13RA1, IL16, IL17RB, IL20RA, IL4R, IL6R, ILDR2, INAVA, INSM2, INTS3, INTU, IQANK1, IQGAP1, IQGAP2, IQGAP3, IQUB, IRF1, IRF2BP2, IRF6, IRS1, IRX3, ISL1, ISL2, ITGA2, ITGA6, ITGAV, ITGB4, ITGB5, ITGB6, ITGB8, ITIH2, ITIH5, ITM2C, ITPKB, ITPR1, ITPR3, JCAD, KANK2, KCNG1, KCNH5, KCNIP4, KCNJ16, KCNMB3, KCTD12, KCTD16, KDELR3, KIAA0040, KIAA0319, KIAA0930, KIAA1217, KIAA1671, KIAA2012, KIF12, KIF19, KIF1C, KIF20A, KIF27, KIF2C, KIF4A, KIF6, KLF4, KLF5, KLHDC8A, KNL1, KRT15, KRT18, KRT19, KRT8, LAMA1, LAMA3, LAMA5, LAMB1, LAMB2, LAMC2, LDLRAD4, LEMD1, LGI4, LHFPL2, LHFPL4, LHX3, LHX4, LIFR, LIMD1, LIN28A, LINGO3, LIX1, LLGL2, LMCD1, LMO1, LMO4, LMO7, LMX1B, LNX1, LOC400499, LOX, LPAR1, LPIN3, LPP, LRAT, LRATD2, LRBA, LRGUK, LRIG1, LRIG3, LRP10, LRP1B, LRP2, LRP2BP, LRRC1, LRRC10B, LRRC23, LRRC43, LRRC46, LRRC56, LRRC71, LRRC74B, LRRC9, LRRIQ1, LRRK2, LRRN2, LRRN3, LRRN4, LRTM1, LSAMP, LSR, LTBP1, LYN, LYPD1, MACC1, MAF, MAFK, MAGT1, MAK, MAL2, MAML2, MAN2A1, MANEAL, MANSC1, MAOA, MAOB, MAP3K19, MAP3K20, MAP3K21, MAP3K5, MAP7, MAPK13, MAPK15, MAPK8IP2, MARCHF10, MARVELD2, MARVELD3, MASP1, MAST4, MATN2, MBNL3, MBP, MCAM, MCF2, MCHR1, MCOLN3, MCTP2, MDFI, MDFIC, MDH1B, ME1, MECOM, MEF2C, MEGF10, METRNL, METTL24, MFAP2, MFGE8, MGAM, MGST1, MICA, MICAL2, MITF, MKI67, MLF1, MLLT11, MMP11, MMP14, MMRN1, MNMIP1, MNS1, MOB1B, MOK, MORC4, MORN3, MORN5, MOV10, MOXD1, MPP1, MPZL2, MRAP2, MSI1, MTARC2, MTSS2, MTTP, MUC19, MVD, MVK, MYBL2, MYH14, MYH9, MYL9, MYLIP, MYLK3, MYO15B, MYO1E, MYO3A, MYO5B, MYO5C, MYOF, MYRF, MYRIP, N4BP2L1, NABP1, NABP2, NADK2, NAP1L5, NAT1, NBEAL2, NBPF14, NBPF19, NDNF, NDRG4, NECTIN3, NEDD4, NEDD9, NEFL, NEK11, NEK2, NEK5, NEK6, NEUROG1, NFATC2, NFATC4, NFIA, NFIB, NIBAN1, NICOL1, NID1, NID2, NIPAL1, NKAIN4, NKX6-1, NKX6-2, NME9, NOD1, NOTCH1, NOTCH2, NOTCH2NLA, NOTCH3, NPAS3, NPC2, NPFFR2, NPHP1, NPHS1, NPL, NPNT, NPY, NPY1R, NPY5R, NR1I2, NR2F2, NR3C2, NRG1, NRG4, NRXN3, NSG1, NSUN7, NT5DC1, NTN1, NTNG1, NUSAP1, NWD2, NXPH2, NXPH4, NYAP1, OAF, OCLN, ODAD1, ODAD2, ODAD3, OGDHL, OLFML2A, OLFML2B, OLFML3, OPCML, OPRK1, OSBPL3, OSCP1, OSR1, OSTF1, OTULINL, OXTR, P2RY1, P3H2, P4HA1, PABPC4L, PACRG, PACSIN3, PAFAH1B3, PAG1, PALS1, PAM, PAMR1, PAPSS2, PARM1, PARP14, PARP9, PATJ, PBXIP1, PCBP4, PCDH18, PCDH19, PCGF5, PCSK2, PCSK5, PDE11A, PDE3A, PDE5A, PDE6D, PDGFC, PDGFD, PDGFRA, PDGFRL, PDK4, PDLIM1, PDLIM3, PDLIM5, PDPN, PDYN, PDZD2, PDZRN4, PGCKA1, PGGHG, PHACTR2, PHF10, PHLDB2, PHOX2A, PIEZO1, PIEZO2, PIH1D2, PIK3AP1, PIK3R3, PIMREG, PITX1, PIWIL3, PKHD1L1, PKN3, PKP2, PKP3, PLBD1, PLCB1, PLCE1, PLCH1, PLD1, PLEKHA5, PLEKHA7, PLEKHB1, PLEKHG1, PLEKHH2, PLOD1, PLOD2, PLP1, PLPP3, PLS3, PLSCR4, PLTP, PLXDC2, PLXNB1, PMEL, PODXL, PODXL2, POGLUT3, PON2, PPARD, PPFIBP2, PPIC, PPIL6, PPL, PPP1R13L, PPP1R14C, PPP1R3B, PPP2R2B, PPP2R5B, PPP4R4, PRAG1, PRDM1, PREX1, PRICKLE2, PRIMA1, PRMT2IP, PROCR, PROM1, PROSER2, PRPH2, PRR29, PRRG2, PRSS23, PRSS35, PRSS8, PSD4, PSTPIP2, PTCHD1, PTGFRN, PTGIS, PTMS, PTPN14, PTPN6, PTPRH, PTPRK, PTPRM, PTPRO, PTPRT, PTTG1, PXDC1, PYGB, PYGL, RAB11FIP1, RAB13, RAB17, RAB20, RAB25, RAB27A, RAB34, RAB36, RAB38, RABL2B, RAI14, RAMP1, RAP1GDS1, RASSF10, RASSF6, RBM47, RBMS2, RBMS3, RBPMS, RCN1, RDH10, REEP1, RELB, REST, RFTN2, RFX2, RFX4, RFX6, RGL3, RGS1, RGS4, RGS5, RGS6, RGS8, RHBDF2, RHPN1, RIBC1, RIBC2, RILPL2, RIOX2, RIPK4, RIPPLY3, RNF125, RNF135, ROPN1L, ROR2, ROS1, RP1, RPGR, RPS6KA3, RREB1, RRM2, RSPH1, RSPH4A, RTN2, RUNX1, RXRG, S100A10, S100A11, S1PR1, S1PR3, SACK1B, SACK1F, SALL4, SAMD12, SAMD15, SAMD4A, SAXO4, SCHIP1, SCML4, SCNN1A, SCUBE1, SDC2, SDC4, SEC11C, SEC14L6, SEC24D, SELENBP1, SELENOP, SELL, SELP, SEMA3D, SEMA5A, SEMA5B, SEPTIN5, SEPTIN6, SERINC5, SERPINA1, SERPINA5, SERPINB6, SERPINF1, SERPINF2, SERPINH1, SERTM1, SFXN3, SGK1, SGK3, SGMS2, SGPP2, SH2D3A, SH2D4A, SH3BGRL, SH3D19, SH3RF2, SH3TC1, SHANK2, SHH, SHISAL1, SHROOM3, SIM1, SIRPA, SIX4, SIX5, SKA1, SLC10A4, SLC12A1, SLC12A4, SLC12A8, SLC16A5, SLC18A3, SLC18B1, SLC1A3, SLC22A23, SLC22A3, SLC22A5, SLC27A2, SLC27A6, SLC2A1, SLC2A10, SLC2A12, SLC2A13, SLC38A3, SLC39A8, SLC40A1, SLC44A2, SLC44A4, SLC4A4, SLC5A7, SLC6A1, SLC7A11, SLC7A14, SLC7A2, SLCO2A1, SLFN13, SLIT3, SMAD3, SMAD6, SMIM29, SMIM5, SMOC1, SMOC2, SMTNL2, SNAP23, SNCG, SNED1, SNTB1, SNX18, SNX7, SOCS3, SORCS1, SOWAHB, SOX2, SOX21, SOX6, SPA17, SPAG1, SPAG16, SPAG17, SPAG6, SPAG8, SPARC, SPATA13, SPATA17, SPATA18, SPATA6L, SPATS2L, SPC24, SPEF1, SPEF2, SPICE1, SPINK1, SPINT1, SPINT2, SPMIP6, SPOCK1, SPOCK3, SPON1, SPON2, SPOPL, SPRN, SPSB4, SPTLC3, SPTSSB, SSC4D, SSH3, SST, SSUH2, ST14, ST6GAL2, ST8SIA1, STAC, STAP2, STARD13, STC2, STEAP3, STK26, STK36, STMN2, STMN3, STMN4, STON1, STOX1, STX17, STXBP6, STYXL2, SUCLG2, SULF1, SULF2, SULT1C2, SULT1C4, SVOP, SYDE2, SYNE1, SYNGR2, SYNGR3, SYNJ2, SYNM, SYP, SYPL1, SYT10, SYT17, SYTL4, TACC3, TACSTD2, TAGLN, TAGLN3, TAL1, TAP1, TAPBP, TBX3, TC2N, TCAF2, TCEAL5, TCEAL7, TCF7L1, TCF7L2, TCIM, TCIRG1, TCTN1, TCTN2, TEAD1, TEC, TEK, TEKT1, TEKT2, TEKT4, TENT5A, TENT5B, TENT5C, TEX26, TEX9, TF, TFAP2C, TFCP2L1, TFF3, TFPI, TFPI2, TGFB2, TGFBI, TGFBR2, TGFBR3, TGIF1, TGM2, THBS1, THY1, TIPARP, TIPE1, TJP2, TJP3, TLCD2, TLCD4, TLE2, TLE6, TLL2, TLN1, TLNRD1, TMBIM1, TMC4, TMC5, TMC6, TMEFF1, TMEFF2, TMEM100, TMEM117, TMEM120B, TMEM125, TMEM144, TMEM169, TMEM171, TMEM190, TMEM198, TMEM231, TMEM232, TMEM37, TMEM47, TMEM63A, TMEM67, TMEM94, TMEM97, TMOD1, TMPRSS13, TMPRSS2, TMPRSS5, TMSB15A, TNC, TNFRSF10D, TNFRSF12A, TNFSF15, TNR, TNS3, TOGARAM2, TOM1L1, TOP2A, TP53, TP53I13, TP53INP1, TPBG, TPD52L1, TPM1, TRABD2B, TRAF3, TRAF3IP2, TRAM1, TRAM2, TRANK1, TRIM17, TRIM22, TRIM25, TRIM38, TRIM5, TRIM56, TRIM6, TRIM9, TROAP, TRPC4, TRPV2, TRPV4, TSNAXIP1, TSPAN1, TSPAN6, TSPEAR, TTC21A, TTC23, TTC23L, TTC29, TTC6, TTC9B, TTK, TTLL10, TTLL9, TTR, TUBB3, TXLNB, TYMP, TYMS, UACA, UBD, UBE2C, UBE2QL1, UBXN10, UBXN11, UCHL1, UCP2, UGP2, UGT8, UNC119B, UNC13C, UNC5C, UNC93B1, USP2, USP43, USP53, UTRN, VAMP5, VAMP8, VANGL1, VASN, VAT1L, VCAN, VEGFA, VGLL3, VIL1, VIM, VIPR2, VSIR, VTN, VWA3A, VWA3B, VWA5B1, VWA5B2, WASF2, WDR38, WDR47, WDR72, WDR81, WDR90, WDR93, WEE1, WFS1, WLS, WNT11, WNT4, WNT5A, WSCD2, WWC1, WWC2, WWOX, WWTR1, YAP1, ZBBX, ZC3H12A, ZCCHC24, ZDHHC23, ZFP36, ZFP36L1, ZFP36L2, ZHX2, ZMAT1, ZMYND10, ZNF165, ZNF185, ZNF385D, ZNF395, ZNF474, ZNF487, ZSWIM5

Column: mmc2.xls-GFP-NEG_only_annotated-Official_Gene_Name
Genes (1543): AARD, ABCC6, ABHD15, ABTB2, ACACB, ACAN, ACAT2, ACBD7, ACKR3, ACOT11, ACOT7, ACOXL, ACP6, ACSF2, ACSL1, ACSS2, ACSS3, ACTA2, ADAM9, ADAMTS12, ADAMTS14, ADAMTS15, ADAMTS16, ADAMTS3, ADAMTS9, ADAMTSL1, ADAMTSL3, ADAMTSL4, ADCY2, ADD3, ADGB, ADGRG6, ADGRV1, ADISSP, ADM, ADORA1, ADSS2, AEBP1, AFAP1L1, AGBL2, AGPAT3, AGR3, AGT, AGTR1, AGTRAP, AHNAK, AHR, AJUBA, AK4, AK7, AKAP14, AKNA, AKR1C1, AKR1C2, ALCAM, ALDH5A1, ALOX5, ALPK3, ALS2CL, AMBP, AMIGO2, AMPD3, ANG, ANGPT2, ANKFN1, ANKRD1, ANKRD29, ANKRD33B, ANKRD45, ANKRD65, ANO1, ANO4, ANTXR1, ANTXR2, ANXA1, ANXA11, ANXA3, ANXA4, ANXA6, AP1G2, AP1M2, APCDD1, APELA, APLNR, APOA1, APOL2, APPL2, AQP10, AQP4, AR, ARAP2, ARHGAP10, ARHGAP18, ARHGAP22, ARHGAP24, ARHGAP29, ARHGAP6, ARHGAP8, ARHGEF1, ARHGEF10, ARHGEF15, ARHGEF16, ARHGEF28, ARHGEF5, ARMC2, ARMC3, ARSJ, ARSL, ART5, ARX, ASCL1, ASPM, ATG16L2, ATL1, ATP10B, ATP10D, ATP2B1, ATP2C2, ATP6V0D2, ATP6V1G2, ATXN1, ATXN7, AURKB, AXL, B2M, B3GALT5, B3GAT2, B3GLCT, B3GNT5, B3GNT9, B4GALNT3, B4GALT1, BACE2, BAIAP2L1, BAIAP3, BASP1, BBS5, BCAM, BCL11B, BCL2L12, BCO2, BEST4, BEX1, BEX2, BHLHE40, BICC1, BIRC3, BIRC5, BMP3, BMPR1B, BNC1, BNC2, BOC, BOP1, BRINP2, BST2, BTN2A2, BTN3A2, BTN3A3, BUB1B, C10orf105, C12orf57, C12orf75, C1QL1, C1QL2, C1QTNF4, C1orf115, C1orf216, C22orf15, C2CD2, C2orf15, C3orf52, C5, C6orf118, C6orf132, C6orf141, C7orf57, C8orf34, C8orf48, CACNG6, CADPS2, CALCRL, CALY, CAMKV, CAPG, CAPN6, CAPS2, CAPSL, CARD11, CARMIL1, CASP10, CASP7, CAST, CATIP, CAVIN1, CAVIN3, CCDC102A, CCDC141, CCDC146, CCDC170, CCDC30, CCDC39, CCDC40, CCDC57, CCDC60, CCDC74B, CCDC8, CCDC80, CCDC81, CCKBR, CCN1, CCN2, CCNA2, CCNB1, CCNB2, CCND1, CD109, CD164, CD2, CD300A, CD302, CD36, CD58, CD74, CD9, CD99, CDC20, CDC42BPG, CDC42EP1, CDCA2, CDCA7L, CDH1, CDH18, CDH20, CDH3, CDH6, CDH7, CDHR1, CDHR3, CDK1, CDK18, CDK6, CDKN2B, CDKN2D, CDON, CDR2L, CDS1, CEBPD, CELSR1, CEND1, CENPF, CEP126, CEP55, CETN2, CFAP100, CFAP107, CFAP126, CFAP144, CFAP157, CFAP210, CFAP221, CFAP251, CFAP276, CFAP299, CFAP418, CFAP43, CFAP44, CFAP45, CFAP46, CFAP47, CFAP52, CFAP54, CFAP57, CFAP61, CFAP65, CFAP69, CFAP70, CFAP73, CFAP74, CFAP77, CFAP90, CFAP91, CFAP92, CFAP96, CFC1, CGN, CGNL1, CHAT, CHDH, CHGA, CHGB, CHRDL1, CHST2, CHST3, CHST9, CIMAP1B, CIMAP3, CIMIP2B, CIMIP5, CIP2A, CITED2, CKAP2L, CLDN1, CLDN10, CLDN18, CLDN23, CLDN3, CLDN4, CLDN6, CLDN7, CLIC5, CLIC6, CLMN, CLTB, CLXN, CMBL, CMTM4, CMTM7, CMTM8, CNMD, CNTN3, CNTN5, CNTNAP3, CNTNAP3B, CNTRL, COBL, COBLL1, COL11A1, COL12A1, COL18A1, COL1A1, COL1A2, COL27A1, COL28A1, COL2A1, COL4A1, COL4A5, COL4A6, COL5A1, COL6A2, CORIN, CORO1A, COXFA4L2, CPB1, CPLX1, CPLX2, CPM, CPQ, CPVL, CRB2, CREB3L2, CRISPLD1, CRISPLD2, CRYBA1, CRYBG3, CRYM, CSF1, CSF3R, CSPP1, CTBS, CTNNA2, CTSH, CX3CL1, CXCL12, CXCL16, CYB5R2, CYBRD1, CYP26B1, CYP39A1, CYS1, DAAM2, DAB2, DACT2, DAW1, DCBLD1, DCDC1, DCDC2, DDR1, DDX60, DDX60L, DEF6, DENND2C, DEPDC1, DEPP1, DEPTOR, DEUP1, DGKB, DGKK, DHCR7, DIO1, DIPK2A, DLC1, DLEC1, DLGAP5, DLL3, DMD, DMKN, DMRT3, DMRTA1, DNAAF1, DNAAF11, DNAAF3, DNAAF4, DNAH1, DNAH11, DNAH12, DNAH5, DNAH6, DNAH7, DNAH9, DNAI1, DNAI2, DNAI3, DNAI4, DNAI7, DNAJB13, DNAJC3, DNALI1, DNASE2, DOCK1, DOCK8, DOCK9, DPEP1, DPP10, DPP6, DPY19L1, DPYSL4, DRC1, DRC11, DRC3, DRC7, DSC2, DSC3, DSG2, DSP, DTD1, DTX3L, DYNC1I1, DYNC2H1, DYNC2I1, DYNLRB2, DYNLT5, E2F7, E2F8, EBP, ECE1, ECEL1, ECHDC2, EDEM1, EDN1, EDNRB, EFCAB10, EFCAB12, EFCAB14, EFCAB6, EFCC1, EFEMP1, EFEMP2, EFHB, EFHC1, EFHC2, EFNA1, EFNA3, EFNA4, EFNB3, EFR3B, ELAPOR1, ELAVL2, ELAVL4, ELF1, ELF3, ELF4, ELL2, ELOVL7, EMP1, ENKUR, ENO3, ENO4, ENOSF1, ENOX2, ENPP2, ENTREP2, EPAS1, EPB41L2, EPCAM, EPCIP, EPDR1, EPHA1, EPHA3, EPHA4, EPHB4, EPS8L1, EPS8L2, EPSTI1, ERAP1, ERBB2, ERBB3, ERICH3, ERLIN1, ERMP1, ESRP1, ESRP2, ESYT3, ETV1, EVA1B, EVA1C, EVC, EVI5L, EXPH5, EZR, F11R, F2RL1, F3, F5, FABP3, FAM110C, FAM111A, FAM111B, FAM149A, FAM153A, FAM171B, FAM174B, FAM227A, FAM47E, FAM81B, FAM89B, FANK1, FAS, FAT3, FAT4, FAXDC2, FBLL1, FBLN5, FBN1, FBN2, FBXL7, FER1L6, FERD3L, FERMT1, FES, FGF10, FGFR2, FGFRL1, FHAD1, FHIP1A, FKBP10, FLNA, FLNB, FLRT3, FLVCR2, FMO4, FN1, FNDC3B, FOSB, FOSL2, FOXA1, FOXA2, FOXJ1, FOXM1, FOXO1, FOXP2, FOXP4, FRAS1, FREM2, FRK, FRMD3, FRRS1, FSTL1, FSTL5, FURIN, FYCO1, FZD10, FZD2, FZD4, FZD5, FZD6, FZD8, GAB2, GABRE, GABRQ, GADD45B, GADL1, GALM, GALNS, GALNT12, GALNT3, GALR1, GAP43, GAS7, GASK1B, GATA4, GATA6, GCHFR, GCNT1, GCNT3, GCNT4, GDAP1L1, GDE1, GDF15, GDPD2, GFRA1, GINS4, GIPR, GJA1, GJD2, GLB1L2, GLI3, GLUD2, GNG12, GNG3, GNG5, GOLGA8A, GOLGA8N, GPC3, GPC4, GPC6, GPM6A, GPR160, GPR162, GPR37, GPR37L1, GPR39, GPRC5C, GPRIN1, GPX8, GRAMD1C, GRAMD2B, GRHL2, GRID2, GRIN3B, GRM8, GSDMD, GSN, GSTO1, GTF3A, GULP1, H3C8, H6PD, HACD4, HAPLN3, HECW2, HELB, HEPH, HERC5, HERC6, HES1, HES4, HK2, HLA-E, HMX2, HNF1B, HNF4A, HNF4G, HNMT, HOOK1, HPN, HPSE2, HPX, HRK, HS3ST5, HSDL2, HSPA5, HSPB1, HSPB8, HSPG2, HTR3A, HYDIN, ICAM1, ID2, ID3, ID4, IDI1, IFFO2, IFI16, IFI6, IFIT1, IFITM2, IFITM3, IFNLR1, IFT122, IFT57, IFT70A, IGF2, IGFBP2, IGFBP3, IGFBP5, IGFBP6, IKBKB, IKZF2, IL13RA1, IL16, IL17RB, IL20RA, IL4R, IL6R, ILDR2, INAVA, INSM2, INTS3, INTU, IQANK1, IQGAP1, IQGAP2, IQGAP3, IQUB, IRF1, IRF2BP2, IRF6, IRS1, IRX3, ISL1, ISL2, ITGA2, ITGA6, ITGAV, ITGB4, ITGB5, ITGB6, ITGB8, ITIH2, ITIH5, ITM2C, ITPKB, ITPR1, ITPR3, JCAD, KANK2, KCNG1, KCNH5, KCNIP4, KCNJ16, KCNMB3, KCTD12, KCTD16, KDELR3, KIAA0040, KIAA0319, KIAA0930, KIAA1217, KIAA1671, KIF12, KIF19, KIF1C, KIF20A, KIF27, KIF2C, KIF4A, KIF6, KLF4, KLF5, KLHDC8A, KNL1, KRT15, KRT18, KRT19, KRT8, LAMA1, LAMA3, LAMA5, LAMB1, LAMB2, LAMC2, LDLRAD4, LEMD1, LGI4, LHFPL2, LHFPL4, LHX3, LHX4, LIFR, LIMD1, LIN28A, LINGO3, LIX1, LLGL2, LMCD1, LMO1, LMO4, LMO7, LMX1B, LNX1, LOX, LPAR1, LPIN3, LPP, LRAT, LRATD2, LRBA, LRGUK, LRIG1, LRIG3, LRP10, LRP1B, LRP2, LRP2BP, LRRC1, LRRC10B, LRRC23, LRRC43, LRRC46, LRRC56, LRRC71, LRRC74B, LRRC9, LRRIQ1, LRRK2, LRRN2, LRRN3, LRRN4, LRTM1, LSAMP, LSR, LTBP1, LYN, LYPD1, MACC1, MAF, MAFK, MAGT1, MAK, MAL2, MAML2, MAN2A1, MANEAL, MANSC1, MAOA, MAOB, MAP3K19, MAP3K20, MAP3K21, MAP3K5, MAP7, MAPK13, MAPK15, MAPK8IP2, MARCHF10, MARVELD2, MARVELD3, MASP1, MAST4, MATN2, MBNL3, MBP, MCAM, MCF2, MCHR1, MCOLN3, MCTP2, MDFI, MDFIC, MDH1B, ME1, MECOM, MEF2C, MEGF10, METRNL, METTL24, MFAP2, MFGE8, MGAM, MGST1, MICA, MICAL2, MITF, MKI67, MLF1, MLLT11, MMP11, MMP14, MMRN1, MNMIP1, MNS1, MOB1B, MOK, MORC4, MORN3, MORN5, MOV10, MOXD1, MPP1, MPZL2, MRAP2, MSI1, MTARC2, MTSS2, MTTP, MUC19, MVD, MVK, MYBL2, MYH14, MYH9, MYL9, MYLIP, MYLK3, MYO15B, MYO1E, MYO3A, MYO5B, MYO5C, MYOF, MYRF, MYRIP, N4BP2L1, NABP1, NABP2, NADK2, NAP1L5, NAT1, NBEAL2, NBL1, NBPF14, NDNF, NDRG4, NECTIN3, NEDD4, NEDD9, NEFL, NEK11, NEK2, NEK5, NEK6, NEUROG1, NFATC2, NFATC4, NFIA, NFIB, NIBAN1, NICOL1, NID1, NID2, NIPAL1, NKAIN4, NKX6-1, NKX6-2, NME9, NOD1, NOTCH1, NOTCH2, NOTCH3, NPAS3, NPC2, NPFFR2, NPHP1, NPHS1, NPL, NPNT, NPY, NPY1R, NPY5R, NR1I2, NR2F2, NR3C2, NRG1, NRG4, NRXN3, NSG1, NSUN7, NT5DC1, NTN1, NTNG1, NUSAP1, NWD2, NXPH2, NXPH4, NYAP1, OAF, OCLN, ODAD1, ODAD2, ODAD3, OGDHL, OLFML2A, OLFML2B, OLFML3, OPCML, OPRK1, OSBPL3, OSCP1, OSR1, OSTF1, OTULINL, OXTR, P2RY1, P3H2, P4HA1, PABPC4L, PACRG, PACSIN3, PAFAH1B3, PAG1, PALS1, PAM, PAMR1, PAPSS2, PARM1, PARP14, PARP9, PATJ, PBXIP1, PCBP4, PCDH18, PCDH19, PCGF5, PCSK2, PCSK5, PDE11A, PDE3A, PDE5A, PDE6D, PDGFC, PDGFD, PDGFRA, PDGFRL, PDK4, PDLIM1, PDLIM3, PDLIM5, PDPN, PDYN, PDZD2, PDZRN4, PGCKA1, PGGHG, PHACTR2, PHF10, PHLDB2, PHOX2A, PIEZO1, PIEZO2, PIH1D2, PIK3AP1, PIK3R3, PIMREG, PITX1, PIWIL3, PKHD1L1, PKN3, PKP2, PKP3, PLBD1, PLCB1, PLCE1, PLCH1, PLD1, PLEKHA5, PLEKHA7, PLEKHB1, PLEKHG1, PLEKHH2, PLOD1, PLOD2, PLP1, PLPP3, PLS3, PLSCR4, PLTP, PLXDC2, PLXNB1, PMEL, PODXL, PODXL2, POGLUT3, PON2, PPARD, PPFIBP2, PPIC, PPIL6, PPL, PPP1R13L, PPP1R14C, PPP1R3B, PPP2R2B, PPP2R5B, PPP4R4, PRAG1, PRDM1, PREX1, PRICKLE2, PRIMA1, PRMT2IP, PROCR, PROM1, PROSER2, PRPH2, PRR29, PRRG2, PRSS23, PRSS35, PRSS8, PSD4, PSTPIP2, PTCHD1, PTGFRN, PTGIS, PTMS, PTPN14, PTPN6, PTPRH, PTPRK, PTPRM, PTPRO, PTPRT, PTTG1, PXDC1, PYGB, PYGL, RAB11FIP1, RAB13, RAB17, RAB20, RAB25, RAB27A, RAB34, RAB36, RAB38, RABL2B, RAI14, RAMP1, RAP1GDS1, RASSF10, RASSF6, RBM47, RBMS2, RBMS3, RBPMS, RCN1, RDH10, REEP1, RELB, REST, RFLNA, RFTN2, RFX2, RFX4, RFX6, RGL3, RGS1, RGS4, RGS5, RGS6, RGS8, RHBDF2, RHPN1, RIBC1, RIBC2, RILPL2, RIOX2, RIPK4, RIPPLY3, RNF125, RNF135, ROPN1L, ROR2, ROS1, RP1, RPGR, RPS6KA3, RREB1, RRM2, RSPH1, RSPH4A, RTN2, RUNX1, RXRG, S100A10, S100A11, S1PR1, S1PR3, SACK1B, SACK1F, SALL4, SAMD12, SAMD15, SAMD4A, SAXO4, SCHIP1, SCML4, SCNN1A, SCUBE1, SDC2, SDC4, SEC11C, SEC14L6, SEC24D, SELENBP1, SELENOP, SELL, SELP, SEMA3D, SEMA5A, SEMA5B, SEPTIN5, SEPTIN6, SERINC5, SERPINA1, SERPINA5, SERPINB6, SERPINF1, SERPINF2, SERPINH1, SERTM1, SFXN3, SGK1, SGK3, SGMS2, SGPP2, SH2D3A, SH2D4A, SH3BGRL, SH3D19, SH3RF2, SH3TC1, SHANK2, SHH, SHISAL1, SHROOM3, SIM1, SIRPA, SIX4, SIX5, SKA1, SLC10A4, SLC12A1, SLC12A4, SLC12A8, SLC16A5, SLC18A3, SLC18B1, SLC1A3, SLC22A23, SLC22A3, SLC22A5, SLC27A2, SLC27A6, SLC2A1, SLC2A10, SLC2A12, SLC2A13, SLC38A3, SLC39A8, SLC40A1, SLC44A2, SLC44A4, SLC4A4, SLC5A7, SLC6A1, SLC7A11, SLC7A14, SLC7A2, SLCO2A1, SLFN13, SLIT3, SMAD3, SMAD6, SMIM29, SMIM5, SMOC1, SMOC2, SMTNL2, SNAP23, SNCG, SNED1, SNTB1, SNX18, SNX7, SOCS3, SORCS1, SOWAHB, SOX2, SOX21, SOX6, SPA17, SPAG1, SPAG16, SPAG17, SPAG6, SPAG8, SPARC, SPATA13, SPATA17, SPATA18, SPATA6L, SPATS2L, SPC24, SPEF1, SPEF2, SPICE1, SPINK1, SPINT1, SPINT2, SPMIP6, SPOCK1, SPOCK3, SPON1, SPON2, SPOPL, SPRN, SPSB4, SPTLC3, SPTSSB, SSC4D, SSH3, SST, SSUH2, ST14, ST6GAL2, ST8SIA1, STAC, STAP2, STARD13, STC2, STEAP3, STK26, STK36, STMN2, STMN3, STMN4, STON1, STOX1, STX17, STXBP6, SUCLG2, SULF1, SULF2, SULT1C2, SULT1C4, SVOP, SYDE2, SYNE1, SYNGR2, SYNGR3, SYNJ2, SYNM, SYP, SYPL1, SYT10, SYT17, SYTL4, TACC3, TACSTD2, TAGLN, TAGLN3, TAL1, TAP1, TAPBP, TBX3, TC2N, TCAF2, TCEAL5, TCEAL7, TCF7L1, TCF7L2, TCIM, TCIRG1, TCTN1, TCTN2, TEAD1, TEC, TEK, TEKT1, TEKT2, TEKT4, TENT5A, TENT5B, TENT5C, TEX26, TEX9, TF, TFAP2C, TFCP2L1, TFF3, TFPI, TFPI2, TGFB2, TGFBI, TGFBR2, TGFBR3, TGIF1, TGM2, THBS1, THY1, TIPARP, TIPE1, TJP2, TJP3, TLCD2, TLCD4, TLE2, TLE6, TLL2, TLN1, TLNRD1, TMBIM1, TMC4, TMC5, TMC6, TMEFF1, TMEFF2, TMEM100, TMEM117, TMEM120B, TMEM125, TMEM144, TMEM169, TMEM171, TMEM190, TMEM198, TMEM231, TMEM232, TMEM37, TMEM47, TMEM63A, TMEM67, TMEM94, TMEM97, TMOD1, TMPRSS13, TMPRSS2, TMPRSS5, TMSB15A, TNC, TNFRSF10D, TNFRSF12A, TNFSF15, TNR, TNS3, TOGARAM2, TOM1L1, TOP2A, TP53, TP53I13, TP53INP1, TPBG, TPD52L1, TPM1, TRABD2B, TRAF3, TRAF3IP2, TRAM1, TRAM2, TRANK1, TRIM17, TRIM22, TRIM25, TRIM38, TRIM5, TRIM56, TRIM6, TRIM9, TROAP, TRPC4, TRPV2, TRPV4, TSNAXIP1, TSPAN1, TSPAN6, TSPEAR, TTC21A, TTC23, TTC23L, TTC29, TTC6, TTC9B, TTK, TTLL10, TTLL9, TTR, TUBB3, TXLNB, TYMP, TYMS, UACA, UBD, UBE2C, UBE2QL1, UBXN10, UBXN11, UCHL1, UCP2, UGP2, UGT8, UNC119B, UNC13C, UNC5C, UNC93B1, USP2, USP43, USP53, UTRN, VAMP5, VAMP8, VANGL1, VASN, VAT1L, VCAN, VEGFA, VGLL3, VIL1, VIM, VIPR2, VSIR, VTN, VWA3A, VWA3B, VWA5B1, VWA5B2, WASF2, WDR38, WDR47, WDR72, WDR81, WDR90, WDR93, WEE1, WFS1, WLS, WNT11, WNT4, WNT5A, WSCD2, WWC1, WWC2, WWOX, WWTR1, YAP1, ZBBX, ZC3H12A, ZCCHC24, ZDHHC23, ZFP36, ZFP36L1, ZFP36L2, ZHX2, ZMAT1, ZMYND10, ZNF165, ZNF185, ZNF385D, ZNF395, ZNF474, ZNF487, ZSWIM5
